Source: Rummagene, which extracts columns of genes from supplementary tables. Genes are given as human symbols even where the study used another organism, and not in the table's order.

Genes (407): ALX3, AR, ASCL1, ATF4, ATF7, BACH2, BARHL2, BARX1, BATF3, BCL6B, BHLHE22, BHLHE23, BHLHE40, BHLHE41, BSX, CDX1, CDX2, CEBPA, CEBPB, CEBPD, CEBPE, CEBPG, CENPB, CLOCK, CREB1, CREB3, CREB3L1, CTCF, CTCFL, CUX1, CUX2, DBP, DLX6, DMRT3, DUX4, DUXA, E2F1, E2F2, E2F3, E2F4, E2F6, E2F7, E2F8, EBF1, EGR1, EGR2, EGR3, EGR4, EHF, ELF1, ELF3, ELF4, ELF5, ELK1, ELK3, ELK4, EMX1, EMX2, EN1, EN2, EOMES, ERF, ERG, ESR1, ESR2, ESRRA, ESRRB, ESX1, ETS1, ETV1, ETV2, ETV3, ETV4, ETV5, ETV6, EVX1, EVX2, FEV, FIGLA, FLI1, FOS, FOSL1, FOSL2, FOXA1, FOXB1, FOXC1, FOXC2, FOXD1, FOXD2, FOXF2, FOXG1, FOXH1, FOXI1, FOXK1, FOXK2, FOXL1, FOXO3, FOXO4, FOXO6, FOXP1, FOXP2, FOXP3, GABPA, GATA2, GATA3, GATA5, GATA6, GBX1, GBX2, GCM1, GCM2, GLI2, GLIS1, GLIS2, GLIS3, GMEB2, GRHL1, GRHL2, GSC, GSC2, GSX1, GSX2, HES5, HES7, HESX1, HEY1, HEY2, HIC2, HIF1A, HINFP, HLF, HMBOX1, HNF1A, HNF1B, HNF4A, HNF4G, HOXA10, HOXA13, HOXA2, HOXA5, HOXB13, HOXB2, HOXB3, HOXC10, HOXC11, HOXC12, HOXC13, HOXD11, HOXD12, HOXD13, HSF1, HSF2, HSF4, ID4, INSM1, IRF1, IRF2, IRF3, IRF4, IRF5, IRF7, IRF8, IRF9, ISL2, ISX, JDP2, JUN, JUNB, JUND, KLF13, KLF14, KLF16, KLF4, KLF5, KLF9, LBX1, LBX2, LEF1, LHX2, LHX6, LHX9, LMX1A, LMX1B, MAFF, MAFG, MAFK, MAX, MEF2A, MEF2B, MEF2C, MEF2D, MEIS1, MEIS2, MEIS3, MEOX1, MEOX2, MGA, MITF, MIXL1, MLX, MLXIPL, MNT, MNX1, MSC, MSX1, MSX2, MTF1, MXI1, MYB, MYBL1, MYBL2, MYC, MYCN, MYF6, MZF1, NEUROD1, NEUROD2, NEUROG2, NFATC2, NFATC3, NFE2, NFE2L2, NFIA, NFIC, NFIL3, NFIX, NFKB1, NFKB2, NFYA, NFYB, NHLH1, NKX2-3, NKX2-8, NKX3-1, NKX3-2, NKX6-1, NKX6-2, NOTO, NR1H4, NR2C2, NR2F1, NR2F2, NR3C1, NR3C2, NR4A1, NR4A2, NRF1, NRL, OLIG1, OLIG2, OLIG3, ONECUT1, ONECUT2, ONECUT3, OTX1, OTX2, PAX1, PAX3, PAX4, PAX5, PAX7, PAX9, PBX1, PBX2, PBX3, PDX1, PHOX2A, PITX3, PKNOX1, PKNOX2, PLAG1, POU1F1, POU2F1, POU2F2, POU3F1, POU3F2, POU3F3, POU3F4, POU4F1, POU4F2, POU4F3, POU5F1, POU5F1B, POU6F1, POU6F2, PPARG, PRDM1, PROP1, PROX1, PRRX1, RARA, RAX, RAX2, RBPJ, REL, RELA, RELB, REST, RFX2, RFX3, RFX4, RFX5, RHOXF1, RORA, RORB, RORC, RREB1, RUNX1, RUNX2, RUNX3, RXRB, RXRG, SCRT1, SCRT2, SHOX, SIX1, SIX2, SMAD3, SNAI2, SOX10, SOX13, SOX15, SOX21, SOX4, SOX8, SOX9, SP1, SP2, SP3, SP4, SP8, SPDEF, SPI1, SPIB, SPIC, SREBF1, SREBF2, SRF, SRY, STAT1, STAT3, TBR1, TBX1, TBX15, TBX19, TBX2, TBX20, TBX21, TBX4, TBX5, TBXT, TCF3, TCF4, TCF7L1, TCF7L2, TEAD1, TEAD2, TEAD3, TEAD4, TEF, TFAP2A, TFAP2B, TFAP2C, TFAP4, TFCP2, TFDP1, TFE3, TFEB, TFEC, TGIF1, TGIF2, THAP1, TP53, TP63, TP73, TWIST1, UNCX, USF1, USF2, VAX1, VAX2, VDR, VENTX, VSX1, VSX2, XBP1, YY1, YY2, ZBED1, ZBTB18, ZBTB33, ZBTB7A, ZBTB7B, ZBTB7C, ZEB1, ZIC1, ZIC3, ZIC4, ZNF143, ZNF24, ZNF263, ZNF282, ZNF354C, ZNF384, ZNF410, ZNF740, ZSCAN4
Column: thnov10p7193s4.xlsx-JASPAR_-_Search_profile_s-Name
Caption: Supplementary table S6  Click here for additional data file

Paper: PMC7330864
